Gene lists read by software from the paper's tables and supplementary files (Rummagene). Names were converted to human gene symbols, whatever the organism studied; row order is not kept.

Genes (254): EMSY BRD2 TAF7 MBD2 ZBTB38 NRL INTS13 KLF1 CEBPG HCFC1 BANP TBX21 FOSL2 ZNF48 ATF7 DRAP1 SMAD3 ATF2 SMAD2 SS18 RAG1 CEBPD ARID5B CBX3 CEBPA SAP130 HEY1 ZNF384 MEIS1 DDX21 ZNF629 KDM5B GABPA CBFB JUND NPM1 GATAD1 SPI1 CDKN1B HDAC1 ATF4 EPAS1 THAP9 TP53 HMGXB4 XBP1 EZH2 SPEN CREB3L1 RBBP7 PHF20 CHD8 NELFCD KDM2B ARID2 CTCF TFAP2A BRCA1 BCOR RAD21 USF1 KMT2A JADE3 FOSL1 SMAD5 POU2F2 TP53BP1 MYC FOXA2 SMARCA4 CPSF2 RUVBL2 YY1 BPTF BHLHE40 BMAL1 THAP11 TCF25 IRF1 NFE2 JUN CREB1 BCL3 ARID4B HOXB13 PROSER1 TWIST1 CEBPB TEAD3 POU2F1 ELF1 BATF MAFB USP7 REL KDM1B ETV5 MNX1 STAT3 HMBOX1 ATF3 SUPT5H BAP1 SIN3A MRTFA PRDM10 CHD1 KDM5A NONO ZGPAT SP1 TAF3 PGR ZFY MEAF6 MYB TAF1 ZNF687 NR3C1 MED1 BRD4 NOTCH1 BRD3 MED26 TAF9B DYRK1A CDK8 ARID1A CREM PAX5 NANOG YEATS2 E2F1 ETV6 INTS12 TBX2 REST CDK7 CRTC1 CHD2 ZFX MRTFB TAL1 TCF7 RBFOX2 AR RNF2 ARID1B GTF2F1 SETD1A ZBTB33 FOXP1 ZNF441 RAG2 GTF2B IRF3 PML TOX4 SRF WDR77 RUNX1 TP63 MED12 GATA4 RBBP5 MECP2 GMEB1 ZSCAN29 NELFB NELFA NFATC1 FOS YEATS4 KDM1A NCOR1 NFKB2 ARID4A ZNF148 RBM25 ZNF280B KMT2B JMJD6 BAHCC1 KAT8 GABPB1 SUMO2 HNF1B MAX ESR1 ARNT POLR2C CRTC2 AFF4 ZNF711 RELA HOXA3 FGFR1 TCF7L2 NFRKB KMT2D ZNF331 NEUROD1 KDM2A CXXC5 PHF8 MBD3 NELFE ATF1 TBP SETD2 LIN54 SS18L1 CXXC1 IKZF1 MYBL2 MYCN MXI1 WDR5 GATA1 ETS1 IRF8 BATF3 HIF1A POGZ STAT1 ASXL1 MTA2 EP300 LARP7 ZFP91 ASPSCR1 TCF12 GMEB2 CDK9 INTS11 RBBP4 NUTM1 IRF4 ZNF614 ERG MITF ZHX2 BCL11B EGR1 SMC3 INTS3 ZBTB21 DMAP1 EP400 ZBTB26 ZNF501 FOXA1 GATA3 ZNF574
Column: 41598_2025_17037_MOESM3_ESM.xlsx-TransmiR-Term

Genes (81): ZBTB43 TFDP1 ZNF777 ZNF496 ZNF263 KLF16 ZNF703 ELK4 FBXL19 E2F7 ZNF142 JUND ZBTB37 TP53 FIZ1 SRF PCGF2 RELA ZNF653 ELK1 FOXM1 PPARD SPEN ADNP SCX E2F1 ZNF286A GMEB2 MYPOP CAMTA2 SRCAP FOXK2 MBD3 ZBTB40 ZFX ZFP41 ZNF316 TCF3 ZBED4 ZBTB10 KLF13 ZNF282 SMAD1 HMGA1 MNT MAFG ZNF384 ZNF740 ZFPM1 ATF7 SREBF2 RXRA TERF2 SP1 KMT2B SIX5 GATAD2A ZNF841 ZNF543 ZBTB45 TCF20 RFX7 ERF HMG20B E2F4 BHLHE40 PHF20 FOSL2 ZBTB7A BAZ2A CREB1 MAZ MTF2 PRR12 NFIC REST LIN54 RREB1 ZNF14 FOXK1 YY1
Column: 41598_2025_17037_MOESM3_ESM.xlsx-Top_5__ChEA-TF

Genes (885): SREBF2 SF3B3 PGAP1 VAV3 SAMD8 FOXK1 ZNF85 TXNIP MYPOP NAV1 EIF5AL1 ASB6 RAB15 CDT1 SH3BGRL3 QSER1 RCOR1 IGSF6 HLA-DOA STX1B PTGR2 MYADM SHROOM4 NFASC ZBTB40 PSENEN ASCL2 UNK GIGYF1 GSR ZNF384 CAMKK2 FOSL2 RBL1 ANO7 MATR3 AXIN2 C17orf75 BAZ2A SDF4 MCM7 CHTF8 SEMA3F AMOTL2 AKT1S1 TRIP10 RRP15 LYRM7 SLC36A1 ARK2C ABL1 MAPK8IP3 LIN54 LILRA2 UNC13A POGLUT3 MRPS16 ABCC5 SENP8 KATNAL1 UGGT1 RELA NEK9 PRKCH LTBP4 PGAM1 KLHL38 PRR13 PAX2 NCEH1 BICDL1 HMBOX1 ABHD2 CBX5 SLC5A6 ALDH5A1 C1D TMA16 TGFBR1 DCUN1D3 YIPF4 CRADD TRIM59 ALDOC TOR2A C7orf33 SCX ZNF787 TSPYL1 COX10 OCLN LRTOMT ZNF347 ZNF345 AHCY TOMM40 KHSRP FBXL19 HTR7 SDC4 WBP2 IKZF3 ADK CALR F2RL3 ZNF207 SRCIN1 CTDNEP1 RBPJL OTUB1 SLC39A11 SEPTIN8 PURB RGS5 NACC1 NANOS1 PCSK1 DYNLT1 AGTPBP1 SYNGR2 HRNR VGLL4 SCRG1 DHTKD1 HOXB8 HMG20B MIDEAS KCNJ11 ZNF142 LACTB PCGF3 CCNT1 NOS1AP HPSE SHOX2 RRAGD KCNK3 TAPBP REG3A HIP1 POLR2E KLHDC10 NOM1 PDE7A SRRT MINK1 NANOG SLC2A5 MPI SRM MBD3 PLXNA2 POLR3F UST AJAP1 LMNB2 KCNK1 H4C8 PROSER3 NDUFAF3 ZNF385A EIF5 MATCAP2 SBNO1 CHMP1B PRRC2C KLF13 ELK4 DNAAF3 ANKRD45 SIPA1 MYBL2 KLC2 PGM2L1 ACADSB PPARD MPP2 CBS ARL8A NFRKB DIS3L CTTN FANCA MUL1 CCDC106 ZNF652 RPL27A NECTIN1 INSIG1 SCNM1 SYNGR1 AK2 MUC17 SCAMP4 PGAM4 YWHAH LARP1 ZNF805 RPS6KL1 TPRG1L DSTYK MAP3K9 ANGPTL3 GJD3 CACNG6 AHDC1 SLC1A7 ZFP41 PRPSAP1 NFAT5 G3BP1 SMAGP TCF3 SIGLEC14 PRSS22 GPRIN1 SRF BRI3BP GNAI2 ADCY9 SNRPD1 DLGAP4 KDM6B ARHGDIA PLEKHG2 THBS2 MRPL44 CBX6 MCM5 C1QTNF3 CBX8 DTWD2 RNF24 GIPC1 SLC39A10 KPNA5 STMN3 QSOX1 PHAX ALG1 ZDHHC6 LIF NKX6-2 TCEANC2 RESF1 SOD2 SACK1H PCP4L1 MTSS2 TFAM ATP6V1E1 RORA BBC3 ZNF653 FIZ1 CLPX SCARF2 DNMT1 KMT5A LGSN PHF20 PCSK4 ADNP E2F4 FN3K SPRING1 FNDC3B RPL7L1 MAF MSH3 NFIB TMPPE SHMT1 LRRC58 PSMD11 ARK2N RPH3AL ZNF556 TLR5 NUP50 LRRTM2 ZNF516 SLC8A3 BKGD SHANK3 FITM2 HOXB5 SESN3 SLC47A1 PACSIN1 TP53 PDE4A BDP1 ARHGAP15 PRAMEF9 CHD7 HAUS5 TERF2 SEPTIN9 ATXN1L ENPP1 CNDP1 ZCCHC8 EPB41L4B NSD1 YWHAE PNMA8B NUFIP2 SELENON CEP162 TFDP1 CLU IMP4 RAB17 PPTC7 EMC3 SFT2D2 GPATCH11 ZNF785 TRIM41 FSCN1 MINDY2 ARHGAP39 PSME3IP1 CDH7 USP49 PER1 SCAMP2 ATG9A MARVELD1 SIGLEC12 GPAT4 SLC9A3 ILRUN PLAGL2 PPIB PARD3 ZSCAN22 ELK1 H2AX PRKAR1A ZNF777 CHD4 SPATA13 ZSCAN29 ZFX ZNF841 CCT6A DNAH17 KMT2D TMEM101 DYRK1A KIF18B SLC16A1 MICAL2 FIBCD1 SLIT3 MLF2 BSG MYO5C SKI FAM229B SLITRK5 E2F3 XPO6 VOPP1 ARL10 PRAMEF4 POC1A GINM1 BRMS1 PSMB9 CAMTA2 OTUD4 PNPLA3 TRAF7 MRM3 ZNF609 NEUROD2 RHOB SAMD5 FXN CASZ1 THSD4 CALM2 MTO1 RNF187 GRID1 ZNF282 CDC5L EEPD1 PPIP5K2 TNRC6A RPL41 ANKRD49 KDM2B TRIM44 CDK15 GMEB2 RABGAP1L NKRF DDI2 PTAFR CREB1 URM1 ZNF14 TOR1B ADISSP POFUT2 BAG1 TMEM184B AGO2 PEA15 PRAMEF26 METTL14 SPEN CABP4 PFKFB3 C10orf95 HNRNPU ALG14 DPF1 SUSD6 AKR7A2 AAK1 ZNF496 SSBP2 JARID2 TACR3 PIM1 CENPO E2F2 TFAP2B ZNF703 SEPTIN4 PGK1 MTA1 ITPRIPL2 TRIM29 SIX5 SRSF9 ZNF704 ZNF333 YY1 WIPF2 AS3MT CCDC71L CHST12 HIC1 CLDN1 PLXND1 CBX3 MEX3A CDC37 RBBP9 ASPH LETM2 VASP BTF3L4 QTMAN AASDHPPT ZNF626 CAVIN4 CSK PRAMEF15 RNPEPL1 C20orf144 POU3F1 PDXK ZBTB16 MKNK2 RAB5C MACF1 ERI1 PEX26 STAT2 INKA2 E2F7 ZNF329 CYP1A2 CEBPB KLF16 STRN KLLN EIF1 B3GALT5 BUB1 TGFA TMCO1 RRM2 ZNF316 U2AF2 ASB8 ANXA4 NRIP3 SUCO MTRF1L RIMKLA PRAMEF11 BARHL1 NIBAN2 FBXL18 PBX2 ZBTB24 VGF ZBTB46 MPPED1 ZBTB7A MED4 ENG VKORC1L1 MAGEB4 PRR12 NF2 TVP23C TULP1 B4GALNT4 IFITM3 YOD1 STIM1 LPP ZBTB43 MAZ GMDS MIDN CKS2 TMEM70 SVOP SFN IDE ZNF263 SLC43A2 CFAP107 SMAD1 RRP8 HAUS3 HEXA HCFC1 ZNF488 NFIC S100A2 PANK3 NPR1 PARP1 GTF3C6 ADCYAP1 IFNAR2 ANKRD42 ERF FBRS ZBTB10 ZNF286A BMPR1A JUND RAD18 ZFPM1 AFG1L OXA1L SOX12 SH3TC2 ZSCAN2 ACACA MOG F2R SUGT1 LSG1 GJB1 WDR45B NPTXR KHNYN DUSP14 SLC1A2 MSANTD3 FBXW8 MYPN PSMG1 GSK3B UNC5B RPL13A ZBTB22 CLIC5 NMNAT2 TSEN54 LASP1 SPRED3 SENP2 HNRNPA1 SMIM15 COX6B1 OCIAD2 NPW MIF SLC7A5 PIWIL1 AMBRA1 FAM227A LDOC1 ZCCHC3 RPS6KA4 ZNF324B PDP2 SEC22C TMEM11 FOXK2 VPS53 EVC2 IHO1 KCNK6 AGTRAP HES2 TSPAN14 SPECC1L PRRC2B ARRB2 NUDT3 PAK4 UBE2D4 FOXM1 UBXN2B CARD8 SPEF1 PRX PRNP ATXN7L3 TACC3 LHFPL3 ZNF878 SERPINA1 FBXL3 ZMAT5 ARID5B REEP3 ARF6 ZNF740 UBFD1 CTSA GPR107 XRCC2 CLCN7 E2F1 GPR20 WASF2 DISC1 BTD ZNF562 MED28 ZNF175 NPHP3 MTF2 TMBIM4 GATAD2A SPATA2 PAG1 PABPC1 CKAP2L F2 CERS2 PRKAR2A TMBIM6 TUBD1 MDM2 RNF170 POLL VPS18 ADAMTS14 KIF3B ATL2 CFAP418 PDE4C ZNF749 C22orf39 GRB2 VSIG1 ATF7 SSR1 ZNF543 MMP17 MYLK3 CCDC69 NOB1 VTA1 PRIM1 ARL6IP6 MDM4 MTMR3 HOXD11 OGFOD1 HES7 ZNF460 ZDHHC24 APOBEC3C ANP32B RPL28 KMT2A CTC1 TAB2 MAFK TCF20 MLN TRIM65 FAM151B SLC4A4 SBK1 MECP2 ENTREP3 YKT6 SP1 ZBTB8B ABHD12 FGD4 YIPF2 CCNF SLC2A4RG FYTTD1 BPTF PIK3R1 SMIM17 APEX1 ZBTB37 EVI5L NRGN CC2D1B CNKSR3 ARHGAP31 WDR75 BAK1 PIAS4 C21orf58 BCL2L2 PTCHD1 DEK ZBED4 TPST2 NCS1 ZNF154 UGDH LTAP1 STAT5B SLC10A7 PIAS2 CSNK1E SKIL TMEM181 CYTH2 BANP AGO3 ZBTB45 KRTAP5-9 ERCC6L TOR4A HMGN2 UFM1 VPS8 KMT2B KDSR TMEM127 ZNF763 TIMM8A GDE1 MAFG RIN3 TAGLN GEM SASH1 PYGO1 C6orf132 SPRY4 ZNF480 HAS2 ZNF451 WFIKKN2 ZNF70 SLC10A6 OLR1 AOPEP SBF1 DSC3 EFEMP2 MT1A RFX7 CLDN16 NKX2-5 RXRA PI4K2B RAB11B ECHDC1 DESI1 CACNA1A BHLHE40 WDFY3 RGS17 ZNF234 MNT ZNF502 KCNC3 RIOK3 CREBZF MLLT1 APTX PHKG2 SEC16A ANKRD13B CREBRF SLITRK4 USP48 SPNS1 NPEPPS ZNF614 RREB1 UROS FZD2 SYK CAPN15 NFIX PTPRD THY1 CHERP FNBP1 AP2S1 MCRIP1 FEM1B BRSK1 EN1 BRWD1 DAZAP1 EFHD2 MAPKAPK5 PLCXD2 FKBP5 INO80E ANKRD52 SRCAP GGPS1 AP5Z1 NUDT16 ANKS1A NOTCH2 TAOK1 CALM3 PLCG2 NCKAP1 PPP1R11 ZC2HC1C ZBTB49 JADE2 HDGF ERO1A SLX4 P2RX3 TTLL12 REPS1 DIRAS1 KANSL3 CDCP1 CTNS REST HOXD3 DNAJC10 HMGA1 RAB11FIP1 STRN4 RTN4R TRUB2 KCNN3 SAR1A PHACTR4 CDKN1A PPP1R14A PLIN5 PDRG1 TRAPPC2 LIMS2 DNAJC28 ZNF486 ARHGEF2 ITGB1 FBXO31 PDZD4 AVPR1A CERS1 ADIRF SPTBN2 ZSWIM7 PCGF2 WDFY2
Column: 41598_2025_17037_MOESM3_ESM.xlsx-TF-miRNA-Gene_network_analysis-name

Genes (807): PIK3R1 KLHDC10 ALDH5A1 SNRPD1 PIWIL1 WBP2 AXIN2 YKT6 CLPX AASDHPPT ZSWIM7 FGD4 CRADD TUBD1 H4C8 CYP1A2 UST TXNIP MYBL2 CTC1 MARVELD1 AOPEP ZSCAN22 TRUB2 DCUN1D3 SCAMP2 PLCG2 ZNF154 VKORC1L1 ZC2HC1C CTTN PER1 AJAP1 DYRK1A DNAJC10 SMAGP ZNF347 BRWD1 NCKAP1 FBXW8 HES7 TFAP2B IKZF3 RNF187 OTUD4 ZNF556 XRCC2 SLC2A5 HIP1 ZBTB8B AP5Z1 GTF3C6 VAV3 SEC22C EEPD1 FKBP5 BDP1 GATAD2A INSIG1 TIMM8A PNMA8B CDT1 WDR75 PSME3IP1 GPAT4 STRN PRPSAP1 CNDP1 CDKN1A DNAJC28 ARHGAP31 IFITM3 TAGLN ZDHHC6 PARP1 SIGLEC14 MRM3 RGS5 PLAGL2 ARHGDIA SENP2 SHMT1 RRP8 ZNF626 CHERP SRSF9 STAT2 REEP3 TNRC6A GPR20 ZNF704 C1D ARHGAP15 ACACA LTBP4 B3GALT5 ZCCHC8 CHST12 ZNF333 TERF2 METTL14 CSK OGFOD1 PFKFB3 ANKRD52 MACF1 KCNK6 NOM1 CHTF8 SLITRK4 MSANTD3 RRAGD RAB17 MAGEB4 VSIG1 NUDT3 KCNK3 FNDC3B PRKAR1A EFEMP2 ENTREP3 TRIM59 FYTTD1 YIPF4 RAB11FIP1 ECHDC1 MAFK HOXD11 GGPS1 MRPS16 IDE SVOP PRNP FAM229B LDOC1 AS3MT ADCY9 PRRC2C ASPH GRB2 PARD3 ADK KANSL3 FXN SFN ATG9A BARHL1 CFAP418 TMEM184B MIDEAS TMEM11 BICDL1 ARK2N DYNLT1 ABL1 B4GALNT4 SLC43A2 NPR1 NPW GDE1 TMPPE TVP23C SLC4A4 ASB6 THY1 SDF4 TOR2A THBS2 LACTB RPL7L1 TSPAN14 PTGR2 FITM2 LETM2 VPS8 HEXA ZNF329 AGTRAP SYK ZNF324B SASH1 RHOB TLR5 CHD7 MUL1 UFM1 WASF2 ANKRD42 NIBAN2 CCT6A CALR PEX26 ZNF175 SLC1A2 APEX1 LRTOMT PPIB MYADM BCL2L2 SBK1 GSR BKGD TACR3 ZSCAN2 RAB15 SEPTIN9 CLDN16 PRRC2B SPTBN2 MINK1 TRIM41 PHACTR4 RNPEPL1 MTO1 ARID5B BMPR1A FIBCD1 HTR7 ATL2 LILRA2 AK2 SENP8 C21orf58 GRID1 PGK1 SYNGR2 F2RL3 HCFC1 TRIP10 PRIM1 MLF2 PPP1R14A ZBTB24 POLL ANP32B BAG1 ZDHHC24 MIF TRIM65 ZNF488 IHO1 ZNF516 TMA16 UGDH AMOTL2 SUGT1 TOR4A PTAFR STAT5B PDZD4 ZNF451 ALG14 ADCYAP1 CDCP1 MDM2 RGS17 SERPINA1 SCARF2 ARF6 CHMP1B LRRC58 SYNGR1 ABCC5 FN3K TSPYL1 SAMD5 SEMA3F CLCN7 TACC3 ZNF234 NRGN F2R SLC10A7 POLR2E TRIM29 GINM1 CSNK1E PSMB9 SRCIN1 ACADSB NANOS1 VASP FSCN1 PYGO1 RIN3 EVC2 SELENON PRSS22 ERI1 SLC9A3 KDM6B UNC5B PBX2 RIOK3 PRAMEF15 MOG PANK3 DISC1 SLC8A3 CREB1 PGAM4 SH3TC2 SCNM1 VPS53 ARHGAP39 YOD1 ANKRD13B POLR3F MICAL2 PACSIN1 VOPP1 ZNF749 ZNF652 PURB ADAMTS14 FBRS PDE4A EIF1 PSENEN MPI ZNF486 CBX3 KCNC3 SLIT3 FBXL3 CCDC71L RPL27A REPS1 AKT1S1 ANGPTL3 C1QTNF3 STX1B CNKSR3 LIMS2 SHOX2 HOXB8 WDR45B JUND MDM4 PRAMEF26 PGM2L1 ZNF785 C22orf39 NFIX ARHGEF2 KCNJ11 TPST2 RPL28 SLC10A6 HAUS5 MED4 PRX EFHD2 MEX3A ANXA4 SPRING1 VGF MYO5C HDGF PDRG1 CBX5 STRN4 WDFY2 PPTC7 CCNF CYTH2 NDUFAF3 TFAM LGSN EVI5L MATCAP2 KHNYN SKI SFT2D2 HNRNPA1 CLIC5 NSD1 SIGLEC12 AHDC1 HIC1 ANKS1A FBXO31 KLHL38 SRM BTF3L4 ERO1A YWHAH SHROOM4 LPP PIM1 RIMKLA SPRED3 MKNK2 HAS2 AVPR1A FEM1B ZNF460 PRKAR2A CASZ1 MCM7 PSMG1 ZNF502 NEUROD2 XPO6 CACNA1A DAZAP1 KIF18B CTSA PDE7A CREBZF CDC5L NUFIP2 PGAM1 SH3BGRL3 KIF3B ALG1 PDP2 KDSR C10orf95 FAM151B MTMR3 CALM2 CLDN1 NFIC DLGAP4 CC2D1B UGGT1 SPNS1 KMT5A CREBRF PLXND1 RPL41 ARL8A PTPRD AMBRA1 CDC37 STMN3 YWHAE SLC36A1 CERS1 C20orf144 NOTCH2 PCP4L1 CCDC69 KHSRP PDXK PPP1R11 LRRTM2 CEBPB TMEM101 KCNN3 CAVIN4 KRTAP5-9 SSBP2 MNT PAG1 NACC1 P2RX3 ASB8 INKA2 TMCO1 SLX4 LTAP1 ZBTB46 SOX12 EIF5AL1 MYPN MMP17 PCGF3 OCLN ITGB1 MCRIP1 NANOG DNMT1 TMEM70 SUSD6 PEA15 TMEM181 PHAX NPTXR SBF1 DESI1 DDI2 HAUS3 CAPN15 SMIM17 RCOR1 LYRM7 ZNF878 GPRIN1 POU3F1 SHANK3 RBL1 NPHP3 SEC16A NKRF H2AX RAD18 SCRG1 QSOX1 SSR1 UBXN2B DNAAF3 EIF5 SACK1H CDH7 AGO3 SESN3 PLIN5 NKX6-2 ERCC6L REG3A ZCCHC3 AAK1 MAF RPS6KA4 BRI3BP ABHD2 POFUT2 TGFA CTNS WFIKKN2 CTDNEP1 PRAMEF11 GPATCH11 ARL10 COX10 TAPBP GMDS EPB41L4B PABPC1 THSD4 CBX6 E2F2 VPS18 SLC2A4RG IMP4 SPRY4 AHCY GSK3B JARID2 PI4K2B HOXD3 CBS FNBP1 DEK PIAS2 CALM3 DNAH17 MSH3 CAMKK2 STIM1 ZNF763 PTCHD1 MTRF1L MTSS2 ATXN1L VGLL4 PSMD11 OTUB1 NUDT16 KLC2 SEPTIN8 SRRT QTMAN SMIM15 TMEM127 ATXN7L3 SLC1A7 NAV1 NFASC ARL6IP6 LSG1 TPRG1L POC1A TMBIM4 PLXNA2 SCAMP4 BRMS1 SPATA2 RPH3AL RRP15 USP48 PRR13 ARK2C ZNF70 NOS1AP FANCA PCSK4 MATR3 PPIP5K2 GIGYF1 NMNAT2 ZNF480 KATNAL1 CCDC106 SUCO HES2 RABGAP1L FAM227A RAB5C S100A2 UBE2D4 HRNR RESF1 CENPO OXA1L EMC3 SLC39A11 SPEF1 CKAP2L U2AF2 FOXK1 C17orf75 TAB2 FBXL18 ENPP1 INO80E HLA-DOA MAPKAPK5 EN1 CABP4 ZNF609 PLEKHG2 CARD8 MRPL44 UBFD1 F2 JADE2 CLU ANKRD45 DHTKD1 PRKCH KMT2D ANO7 MYLK3 DIRAS1 NOB1 AP2S1 CDK15 BBC3 ARRB2 ZMAT5 BAK1 ENG PROSER3 APTX TMBIM6 KMT2A SEPTIN4 KCNK1 RPL13A ANKRD49 ZNF345 PAX2 SPATA13 MLN SBNO1 FZD2 LHFPL3 VTA1 LARP1 ZNF207 ASCL2 NFIB TSEN54 ADISSP RBBP9 MAP3K9 DIS3L SLC47A1 MLLT1 SAMD8 UNK SIPA1 HNRNPU TRIM44 TOMM40 SLC16A1 SDC4 HOXB5 CERS2 OCIAD2 SLC7A5 KLLN MTA1 HPSE MINDY2 BANP DSC3 DSTYK DPF1 SLC5A6 SF3B3 MUC17 MIDN OLR1 C7orf33 SKIL TGFBR1 AKR7A2 PCSK1 APOBEC3C SP1 CHD4 PLCXD2 PNPLA3 UROS LASP1 GJB1 DUSP14 SPECC1L NFAT5 MPP2 PRAMEF4 CEP162 USP49 IFNAR2 E2F3 RPS6KL1 LIF TRAPPC2 GJD3 WIPF2 BTD TAOK1 ZNF85 YIPF2 CCNT1 GNAI2 RBPJL DTWD2 BRSK1 BSG TULP1 NCEH1 RNF170 UNC13A KDM2B RNF24 ZNF787 NEK9 NUP50 MED28 ADIRF MT1A AGO2 QSER1 MCM5 NECTIN1 NCS1 AGTPBP1 CFAP107 URM1 GPR107 RRM2 ALDOC GEM GIPC1 ZNF385A BUB1 RORA ZNF562 POGLUT3 MPPED1 ABHD12 ILRUN TCEANC2 ATP6V1E1 RAB11B PGAP1 PAK4 SOD2 CKS2 PIAS4 HMGN2 NPEPPS ZBTB49 SLITRK5 PHKG2 MAPK8IP3 COX6B1 IGSF6 NKX2-5 NRIP3 SLC39A10 ZNF805 SAR1A PRAMEF9 NF2 ITPRIPL2 TRAF7 C6orf132 KPNA5 CBX8 CACNG6 RTN4R PDE4C TTLL12 ZBTB22 G3BP1 WDFY3 ZBTB16 TOR1B KMT2B AFG1L LMNB2
Column: 41598_2025_17037_MOESM4_ESM.xls-miRNAs_associated_genes-Unnamed_2; 41598_2025_17037_MOESM4_ESM.xls-815_genes-miRNet_has_identified_genes_that_are_associated_with_the_selected_miRNAs

Paper: PMC12500991
